Paper: PMC5705458
Source: Rummagene, which extracts columns of genes from supplementary tables. Genes are given as human symbols even where the study used another organism, and not in the table's order.

Column: v1.xml-Table_2-Gene_Name
Genes (20): TIPIN, ABL1, ANAPC1, CCND3, GADD45A, UPF1, SERTAD1, CDKN1C, HDAC1, CUL5, ZBTB17, GFI1B, PKMYT1, CDC27, ORC5, SPHK1, E2F2, HUS1, WEE1, ARAP1
